Paper: PMC12365394
Gene lists read by software from the paper's tables and supplementary files (Rummagene). Names were converted to human gene symbols, whatever the organism studied; row order is not kept.

Column: JEV2-14-e70154-s002.docx-0-Protein
Genes (5): CD274, CD4, CD8A, GAPDH, RTN4
